Paper: PMC8586648
Gene lists read by software from the paper's tables and supplementary files (Rummagene). Names were converted to human gene symbols, whatever the organism studied; row order is not kept.

Column: Table1.docx-0-ABCC8
Caption: Click here for additional data file
Genes (14): EIF2AK3, GCK, GLIS3, HNF1B, INS, KCNJ11, KCNJ2, PDX1, PLAGL1, PTF1A, RFX6, SLC19A2, SLC2A2, ZFP57

Column: Table1.docx-0-HNF4A
Caption: Click here for additional data file
Genes (14): BLK, CEL, GLUD1, GNAS, HADH, HNF1A, KCNJ5, KISS1, KISS1R, KLF11, LHCGR, NEUROD1, PAX4, UCP2

Column: Table1.docx-0-KMT2D
Caption: Click here for additional data file
Genes (14): ATP2A1, CYP11B1, CYP17A1, CYP19A1, CYP21A2, DUOX2, HSD3B2, IYD, NKX2-1, PAX8, POR, STAR, TSHB, TSHR

Column: Table1.docx-0-SLC16A2
Caption: Click here for additional data file
Genes (13): CASR, CDC73, FOXE1, GCM2, GH1, MEN1, NKX2-5, PTH, SLC5A5, TG, THRA, THRB, TPO

Column: Table1.docx-0-GHRHR
Caption: Click here for additional data file
Genes (13): BTK, GHSR, HESX1, IGF1, IGF1R, IGF2, LHX3, LHX4, OTX2, POU1F1, PROP1, SOX2, STAT5B

Column: Table1.docx-0-MAP2K1
Caption: Click here for additional data file
Genes (13): ARL6, BBS1, BBS2, BBS4, BBS5, KRAS, MAP2K2, MKKS, NRAS, PREPL, RAF1, SOS1, SOX3

Column: Table1.docx-0-BBS9
Caption: Click here for additional data file
Genes (12): ALG6, BBS10, BBS12, CCDC28B, CEP290, LZTFL1, MKS1, PMM2, SDCCAG8, TMEM67, TRIM32, WDPCP

Column: Table1.docx-0-MPDU1
Caption: Click here for additional data file
Genes (11): ALG11, ALG12, ALG2, ALG8, ALG9, DDOST, DPAGT1, DPM3, MAGT1, RFT1, SRD5A3

Column: Table1.docx-0-ALG13
Caption: Click here for additional data file
Genes (12): B4GALT1, COG1, COG4, COG5, COG6, COG7, COG8, MGAT2, PGM1, SLC35A1, SLC35C1, TMEM165

Column: Table1.docx-0-MAN1B1
Caption: Click here for additional data file
Genes (13): ALG3, BBS7, CDKN1B, DHDDS, DUOXA2, GHR, MAPK8IP1, MEN1, MKRN3, PTPN11, RET, SCN4A, TUSC3
